Gene lists read by software from the paper's tables and supplementary files (Rummagene). Names were converted to human gene symbols, whatever the organism studied; row order is not kept.

Genes (7): DLX5, GAPDH, IRF7, STAT1, STAT2, STAT3, STAT6
Column: pntd.0009183.s005.docx-0-Primer
Caption: (2−ΔΔCT) were normalized to glyceraldehyde-3-phophate dehydrogenase (GAPDH). For details on RT-qPCR primer design, see **S1 Table**  Primers used in this study.(DOCX)  Click here for additional data file

Paper: PMC7959377
